Paper: PMC11126392
Gene lists read by software from the paper's tables and supplementary files (Rummagene). Names were converted to human gene symbols, whatever the organism studied; row order is not kept.

Column: 41390_2023_2907_MOESM5_ESM.xlsx-441_OMIM_Hipoplasia-Unnamed_2
Genes (261): RMP64 AKT1 PISD PIK3R1 RUNX2 POLR3A PTCH1 PTRH2 CCDC47 POR SCARF2 SMARCB1 SEC24D RAB3GAP2 SLC12A6 HSPA9 TWIST2 CDKN1C CILK1 TMEM165 PTEN PIBF1 LRP4 BUB1B SIX3 MGP KIF22 STAMBP AMMECR1 IFT81 KMT2C ITCH PTPN11 FZD2 PRKAR1A GRIN1 TWIST1 AMPD2 CLDN10 MAFB FAM20C ETFDH TGDS SETD1B ZBTB20 SLC35D1 ACTB RAI1 SF3B4 SOX3 POLR1A LIFR IARS2 WNT5A TBL1XR1 ADAMTS10 DSE EHMT1 SON UPF3B PIK3CA LINS1 WDR35 TUBGCP2 SLC25A24 POP1 PYCR2 LBR PDE4D MMP2 MEGF8 PEX1 SOX11 COL10A1 PTH1R SMCHD1 EDA FREM1 CCDC8 SPART SHH COG1 LRP2 GNAQ SMAD4 CPLX1 IREB2 GLI2 CACNA1C BICD2 FAT4 SETBP1 PQBP1 SLC6A8 FGFR3 ASXL1 SOX9 DCHS1 TSR2 BMP2 PYCR1 POU1F1 GNAS MYSM1 TLR5 ERF ISCA2 BMP4 BGN NARS1 EBP IFIH1 THOC6 GPC4 RFWD3 POC1A GORAB RIPK4 XRCC4 FLNA LMNA CHRDL1 DDR2 B4GALT7 CHSY1 CDC42 FBN1 ZMIZ1 TXNL4A UBE3B CHD3 B3GAT3 MN1 CNOT2 COL11A1 IFITM5 POLR1B IL11RA HSPB8 COG4 G6PC3 OBSL1 MECP2 CDC6 TRIO WDR73 MED12 CREBBP FLNB CEP120 MIPEP SEC23A ALX1 SOX2 MAN2B1 FGD1 ARID2 ATP6V1E1 CANT1 OTX2 PITX2 COL27A1 NBN RAB23 UBE2A BANF1 SP7 IGSF3 DLX5 GAD1 PAX3 SATB2 FMR1 ZIC2 COL11A2 CDT1 EED PRKACA KIFBP SLC2A10 AIFM1 NXN GJA1 MET NKAP EDNRA GMNN DHX37 OSGEP DHCR7 ALX3 LTBP3 STRA6 WASHC5 WASF1 BBS1 HECW2 PARN PSMB8 SKI P4HB EFTUD2 POMGNT1 SOST RPS28 ROR2 AHDC1 PIGV COL2A1 B3GLCT NFIX FIBP ARX STAC3 TP63 COL4A5 DVL3 MTOR EZH2 KDM5C SLC26A2 HRAS PDGFRB MRPS14 ANTXR1 ORC6 SUMF1 ATRX SLC16A2 CDH11 DYRK1A DVL1 LRPPRC RNF13 FGFR2 CSGALNACT1 IQCB1 WAC SLC35A2 RAC3 GDF11 IFT52 B3GALT6 PKD2 ATP6V1B2 EDAR CTU2 AGL ESCO2 VPS13B ACAN NF1 EPCAM TCF20 TAT IFT43 KCNJ2 ORC1 RPS26 EML1 DLX4

Column: 41390_2023_2907_MOESM6_ESM.xlsx-350_OMIM_Prognatismo-Unnamed_2
Genes (155): STAT3 TPRKB CLCN4 SLC35A2 TCOF1 MC4R PTEN CA2 SLC25A24 DYM PAX3 CNOT3 LRP4 HS6ST2 BSCL2 ACTB FBXW11 PTDSS1 FGFR3 LRP5 DEAF1 DOCK3 MSTO1 CDH11 KIF11 PDE4D SMPD4 SLC9A6 GNAI3 IDUA FOXP1 RPL10 THOC2 GUSB SETD2 PAFAH1B1 MC3R ZIC1 UBE3A MTM1 PNPLA6 PRKAR1A GNAS PCSK1 TNFSF11 GLB1 CLIC2 THOC6 AGPAT2 GMPPA GNRHR GUCY2D GALNS FLNA SOST FN1 PYCR1 PTPN11 MYH8 CSNK2B KAT5 UPF3B OCRL AP1S2 MYH3 ADCY3 SACK1H SOX18 TBCK MED25 MYOD1 SH3PXD2B D2HGDH RNF125 TXNL4A GJA1 SKIC3 ALG14 PQBP1 PIGV XRCC4 SLC6A17 SUZ12 RNF113A ARHGAP31 PIK3R1 HHAT CUL4B CHRNE KDM3B TBC1D7 OPHN1 ATAD3A P4HTM RPS6KA3 FMR1 STRA6 ERCC6 SMAD4 VPS13B DLX3 SELENON GDF6 SVIL EHMT1 POC1A MN1 FGFR2 DNMT3A HERC1 GRIA3 TBX3 CUL7 GPC3 KAT6A HERC2 MRAP2 KPTN HLA-B NHS AIMP2 PUF60 IFITM5 PMM2 KCNH1 CCDC47 TONSL ADAMTSL1 COLQ NFIX ACAN FFAR4 ZEB2 FAM20C IL1RAPL1 TREX1 UCP2 RAI1 RUSC2 STEEP1 ATRX FTO INSR AP4M1 SLC12A2 TCF4 HNF1B IARS2 CDK8 TP63 MAN2B1 SLC6A8 APC2 KAT6B ATP6V1E1
